Source: Rummagene, which extracts columns of genes from supplementary tables. Genes are given as human symbols even where the study used another organism, and not in the table's order.

Genes (5): SHROOM2 FZD4 TCOF1 TCTA CREBBP
Column: MGG3-11-e2150-s001.docx-3-Gene
Caption: DNA was enriched for both coding regions and highly conserved regions in TCOF1 (Table **S1**)  Data S1  Click here for additional data file

Paper: PMC10178795
